Paper: PMC9400463
Source: Rummagene, which extracts columns of genes from supplementary tables. Genes are given as human symbols even where the study used another organism, and not in the table's order.

Column: RPS-17-392.nxml--Genes
Caption: the 2-ΔΔCt method. The primer sequences (1718192021222324252627282930) used in this study are demonstrated in **Table 2**  The primer sequences of the genes used in the current studyDR4DR5FASFAS-LTRAILBaxBakBimBcl-2Bcl-xLMcl-1SOCS1SOCS3JAK1JAK2STAT3STAT5ASTAT5BGAPDH
Genes (13): SOCS3 STAT3 BCL2 STAT5B STAT5A JAK2 GAPDH FAS JAK1 MCL1 SOCS1 TNFRSF10B TNFSF10
